Gene lists read by software from the paper's tables and supplementary files (Rummagene). Names were converted to human gene symbols, whatever the organism studied; row order is not kept.

Genes (12): AGRP, AQP1, CCL5, CCR1, CXCR6, EPS8, HBM, KCNA1, MYO1A, NPY2R, SOX11, VEZT
Column: Table_1.XLSX-Stable_2-Unnamed_6
Caption: Click here for additional data file

Genes (13): CCR1, CCR9, CHD7, CRHR1, EPS8, HBM, HBZ, LRRK2, MYO1A, PROM1, RTN4R, SEC24B, TIMM10
Column: Table_1.XLSX-Stable_2-Unnamed_7
Caption: Click here for additional data file

Genes (16): ATP6V0D1, CCL5, CCR3, HBA2, HBZ, HDAC2, IL22RA2, LRRK2, MAP1A, MYO3A, PRKCZ, PROM1, SCN8A, TIMM10, WNT11, XCR1
Column: Table_1.XLSX-Stable_2-Unnamed_8
Caption: Click here for additional data file

Genes (16): CCR5, CCR9, CHD7, CXCR4, EPS8, GRXCR2, HBA2, HBQ1, HDAC2, MAP1A, MITF, MYO3A, OPRM1, PTEN, SCN8A, XCR1
Column: Table_1.XLSX-Stable_2-Unnamed_9
Caption: Click here for additional data file

Genes (16): ATXN1, CCR2, CCR5, CCR9, CHD7, CXCR4, DBH, DOCK4, GRIK3, GRXCR2, HBA1, HBQ1, HTR1B, RIMS1, SLC12A2, SLITRK6
Column: Table_1.XLSX-Stable_2-Unnamed_10
Caption: Click here for additional data file

Genes (17): CCR2, CCR3, CCR6, CD44, CDH23, CRHBP, CRHR1, CYB5R3, CYGB, DOCK4, HBA1, LRRK2, MYO7A, OXT, SCN8A, SLC12A2, STX1A
Column: Table_1.XLSX-Stable_2-Unnamed_11
Caption: Click here for additional data file

Genes (17): CCR5, CCR8, CDH23, CUX2, CXCR4, CYGB, DRD4, HBG2, HDAC2, IPCEF1, MYO3A, MYO6, MYO7A, NLRP12, OPRM1, SCN8A, SPTBN1
Column: Table_1.XLSX-Stable_2-Unnamed_12
Caption: Click here for additional data file

Genes (16): CCR2, CCR7, CHRNA7, CXCR1, GRXCR2, HBG1, HBG2, HSPD1, IPCEF1, MYO3A, MYO7A, PRKCZ, PRLR, PTK2B, SLITRK6, STRC
Column: Table_1.XLSX-Stable_2-Unnamed_13
Caption: Click here for additional data file

Genes (17): CCR3, CCR4, CXCR1, CXCR2, DRD4, GRXCR2, HBE1, HBG1, HBG2, LRMDA, MYO3B, PARD3, PARK7, SLITRK6, SMPD1, STRC, UNC79
Column: Table_1.XLSX-Stable_2-Unnamed_14
Caption: Click here for additional data file

Genes (17): AHSP, CCR5, CCR6, CDH23, CLRN1, CX3CR1, FXN, GPR75, HBE1, HBG1, KCNQ3, MYO3B, RIMS2, SLITRK6, SYNGR1, USH1C, USP46
Column: Table_1.XLSX-Stable_2-Unnamed_15
Caption: Click here for additional data file

Genes (18): AQP5, BCCIP, CCR10, CCR2, CDC42, CDH23, CLASP2, CXCR2, DRD2, HBB, MYC, MYO7A, NGB, OXTR, PTEN, SHANK1, TPRN, USH1C
Column: Table_1.XLSX-Stable_2-Unnamed_16
Caption: Click here for additional data file

Genes (16): CCR7, CELF4, CLCN3, GABRA1, GPR17, HBB, HBD, HBE1, IL23R, MAPK8IP3, MYO1C, MYO6, MYO7A, NGB, TPRN, USH1C
Column: Table_1.XLSX-Stable_2-Unnamed_17
Caption: Click here for additional data file

Genes (15): CCR6, CIB2, HBB, HBD, IL5RA, LRRC72, MYC, MYO1C, MYO6, OPRM1, OXT, PIK3CG, PLAU, RELN, STRC
Column: Table_1.XLSX-Stable_2-Unnamed_18
Caption: Click here for additional data file

Genes (15): CCRL2, CIB2, CLCN3, DLX3, DMPK, EYA1, F3, HBD, MB, NGB, NLRP10, SLC6A1, STRC, TSPEAR, ZIC1
Column: Table_1.XLSX-Stable_2-Unnamed_19
Caption: Click here for additional data file

Genes (14): CACNA1C, CCR8, CXCR1, DLG4, DNMT3B, EYA1, GSDME, LEF1, MB, RHAG, RIPOR2, STXBP1, TRPM4, TSPEAR
Column: Table_1.XLSX-Stable_2-Unnamed_20
Caption: Click here for additional data file

Genes (13): BCL2, CLRN1, CXCR5, DOCK8, GHRL, GSDME, HBB, HCN4, IL1RAPL2, NPFF, NRXN1, RIPOR2, TMC1
Column: Table_1.XLSX-Stable_2-Unnamed_21
Caption: Click here for additional data file

Genes (13): ARHGEF5, CCR7, CLRN1, CNR1, CX3CR1, HBD, LHFPL5, MGLL, MYO5A, NLGN2, SEZ6L, TBX1, TMC1
Column: Table_1.XLSX-Stable_2-Unnamed_22
Caption: Click here for additional data file

Genes (13): CMKLR1, CXCL12, CXCR2, FSCN2, GABRB1, HMGB1, KCNQ3, LHFPL5, MB, MCOLN3, NLGN1, OTOG, TBX1
Column: Table_1.XLSX-Stable_2-Unnamed_23
Caption: Click here for additional data file

Genes (11): ATP2B2, CCL19, CCR4, FSCN2, IL20RB, NETO1, OTOG, PACSIN1, PRKCE, USH1C, USH2A
Column: Table_1.XLSX-Stable_2-Unnamed_24
Caption: Click here for additional data file

Genes (12): ANO6, ATP8B1, B9D1, COBL, GFRA2, GPR75, HTRA2, KCNQ1, PPP5C, STX1B, USH1C, USH2A
Column: Table_1.XLSX-Stable_2-Unnamed_25
Caption: Click here for additional data file

Genes (12): CCL21, CCR10, EDN3, FKBP4, GPR17, GRIN1, HOXB8, KCNQ1, LOXHD1, PTPRQ, SDK1, SPRY2
Column: Table_1.XLSX-Stable_2-Unnamed_26
Caption: Click here for additional data file

Genes (10): CCR6, CHL1, CRHBP, IFT88, S1PR2, SPRY2, TMC1, TPRN, TULP1, TWF2
Column: Table_1.XLSX-Stable_2-Unnamed_27
Caption: Click here for additional data file

Genes (10): CCRL2, GRXCR1, HPS4, NRCAM, OXR1, PTK2B, SERPINB6, SHANK3, TPRN, TRPA1
Column: Table_1.XLSX-Stable_2-Unnamed_28
Caption: Click here for additional data file

Genes (10): ANK3, CHRNA9, HOMER2, IL12RB1, KPTN, LHFPL5, MTMR2, PDZD7, SERPINB6, TMOD1
Column: Table_1.XLSX-Stable_2-Unnamed_29
Caption: Click here for additional data file

Genes (9): ADGRV1, ATP8B1, CHRNA9, DBH, IL17RE, NOTCH1, NPFF, OTOA, SLC6A3
Column: Table_1.XLSX-Stable_2-Unnamed_30
Caption: Click here for additional data file

Genes (9): CD74, ESPN, GLI3, HOXD9, KCNC2, KCNH1, LOXHD1, OTOA, TSPEAR
Column: Table_1.XLSX-Stable_2-Unnamed_31
Caption: Click here for additional data file

Genes (9): ASS1, BLOC1S6, CEACAM16, HOXD10, IL12RB2, NAV2, PTPRN, TSPEAR, TWF2
Column: Table_1.XLSX-Stable_2-Unnamed_32
Caption: Click here for additional data file

Genes (9): CCR8, CDKN1B, DAGLA, DRD4, KNCN, MAPT, MYO15A, NAV2, RBPJ
Column: Table_1.XLSX-Stable_2-Unnamed_33
Caption: Click here for additional data file

Genes (9): AP1S1, CACNA1D, CLIC5, CUX1, DCDC2, GABRG2, IL17RC, PAX5, PIEZO2
Column: Table_1.XLSX-Stable_2-Unnamed_34
Caption: Click here for additional data file

Genes (9): BDNF, CDKN1B, DRD5, FZD4, IDO1, IL1R1, JAG1, RDX, SHANK2
Column: Table_1.XLSX-Stable_2-Unnamed_35
Caption: Click here for additional data file

Genes (9): CRHBP, GRXCR1, IL20RA, NEFH, NRXN2, PAWR, PDZD7, WFS1, WHRN
Column: Table_1.XLSX-Stable_2-Unnamed_36
Caption: Click here for additional data file

Genes (9): ATP2B2, CACNA1D, HES1, KCNJ11, KPTN, LEPR, NHERF1, NOS1, NR4A2
Column: Table_1.XLSX-Stable_2-Unnamed_37
Caption: Click here for additional data file

Genes (9): ADGRV1, FZD4, LIFR, PCDH15, RIPOR2, SCRIB, SDK1, SRR, TANC1
Column: Table_1.XLSX-Stable_2-Unnamed_38
Caption: Click here for additional data file

Genes (9): AIF1, ARCN1, CALB2, ESPN, GHR, OTOGL, SOX10, TMC2, WFS1
Column: Table_1.XLSX-Stable_2-Unnamed_39
Caption: Click here for additional data file

Genes (9): ATP2B2, CEACAM16, CPLX1, CRHBP, CXCR5, DRD1, RAB27A, SLC4A7, TMC1
Column: Table_1.XLSX-Stable_2-Unnamed_40
Caption: Click here for additional data file

Genes (9): ATP1A3, ELMOD3, FGF2, HTR3A, KCNC4, KCNQ4, MYO15A, OSMR, RIPOR2
Column: Table_1.XLSX-Stable_2-Unnamed_41
Caption: Click here for additional data file

Genes (8): CCR7, CLIC5, GPM6A, HOMER2, OTOGL, PARP1, SOBP, WNT4
Column: Table_1.XLSX-Stable_2-Unnamed_42
Caption: Click here for additional data file

Genes (8): APP, DRD3, FGF14, IL2RA, LHFPL5, MEF2C, RDX, TMC1
Column: Table_1.XLSX-Stable_2-Unnamed_43
Caption: Click here for additional data file

Genes (8): APP, GABRB2, GJB2, GRIK1, IL17RA, INSM1, KCNQ4, WHRN
Column: Table_1.XLSX-Stable_2-Unnamed_44
Caption: Click here for additional data file

Genes (8): AOC1, ASCL1, GRIK1, HPN, IL17RB, NHERF1, ROBO2, SOBP
Column: Table_1.XLSX-Stable_2-Unnamed_45
Caption: Click here for additional data file

Genes (8): FYN, GFRA4, GHR, GJB3, MYO1D, PCDH15, RNF180, WDPCP
Column: Table_1.XLSX-Stable_2-Unnamed_46
Caption: Click here for additional data file

Genes (8): ABAT, DRD4, GABRA5, IFNAR2, PAFAH1B1, RAB3A, TMC2, UCN3
Column: Table_1.XLSX-Stable_2-Unnamed_47
Caption: Click here for additional data file

Genes (8): GABRG2, HDAC5, IFNLR1, KCNMA1, KCNQ2, LHFPL5, SIX1, SLC4A7
Column: Table_1.XLSX-Stable_2-Unnamed_48
Caption: Click here for additional data file

Genes (8): CAD, GJB2, IFNGR1, MKKS, PAX3, PBX3, SNCA, SOD1
Column: Table_1.XLSX-Stable_2-Unnamed_49
Caption: Click here for additional data file

Genes (8): ELMOD3, HPN, IL36R, KCNC2, MBD1, NRXN3, OTOR, SOX4
Column: Table_1.XLSX-Stable_2-Unnamed_50
Caption: Click here for additional data file

Genes (7): BMP2, CNTNAP2, GJB3, HNMT, IL10RA, POU4F2, TUBB4A
Column: Table_1.XLSX-Stable_2-Unnamed_51
Caption: Click here for additional data file

Genes (7): ADSS2, ATOH1, DRD4, GABRA5, IL1RAP, SHANK1, USH2A
Column: Table_1.XLSX-Stable_2-Unnamed_52
Caption: Click here for additional data file

Genes (7): ADAM22, ADRA1B, CHRM3, FLT3, GRXCR1, SIX1, WDR1
Column: Table_1.XLSX-Stable_2-Unnamed_53
Caption: Click here for additional data file

Genes (7): CHRNB2, CMKLR1, NOS1, PAX3, PTPRQ, SYT7, USP13
Column: Table_1.XLSX-Stable_2-Unnamed_54
Caption: Click here for additional data file

Genes (7): FGFR1, GRIN2A, IL10RB, NTF4, OTOR, RAB3A, SRRM4
Column: Table_1.XLSX-Stable_2-Unnamed_55
Caption: Click here for additional data file

Genes (7): AFDN, CCR4, DNMT3A, FOXA2, MAG, POU4F2, TFAP2A
Column: Table_1.XLSX-Stable_2-Unnamed_56
Caption: Click here for additional data file

Genes (7): BAX, CDH2, CHRNA7, GFRA1, GRIK5, THRB, USH2A
Column: Table_1.XLSX-Stable_2-Unnamed_57
Caption: Click here for additional data file

Genes (7): AXIN1, BTBD9, DGKI, GNAO1, IL17REL, TYRP1, WDR1
Column: Table_1.XLSX-Stable_2-Unnamed_58
Caption: Click here for additional data file

Genes (7): CSF3R, EMX1, GABRB2, ID1, PTPRQ, SLC1A2, SPOCK1
Column: Table_1.XLSX-Stable_2-Unnamed_59
Caption: Click here for additional data file

Genes (7): DIAPH1, DRD1, IFNAR1, MREG, PDZD7, PTPRN2, SRRM4
Column: Table_1.XLSX-Stable_2-Unnamed_60
Caption: Click here for additional data file

Genes (7): CNTNAP2, EPOR, FGF8, GABRB3, OTOS, TFAP2A, UNC79
Column: Table_1.XLSX-Stable_2-Unnamed_61
Caption: Click here for additional data file

Genes (7): CNTN5, FAM20C, IL21R, PARP1, PPP1R9B, SLC18A3, THRB
Column: Table_1.XLSX-Stable_2-Unnamed_62
Caption: Click here for additional data file

Genes (7): CHRNA7, CLIC5, FOSB, HIPK2, IL4R, OTOF, TRPA1
Column: Table_1.XLSX-Stable_2-Unnamed_63
Caption: Click here for additional data file

Genes (7): AXIN1, DMRT3, GFI1, GRM7, IL18R1, IL1B, OLFM1
Column: Table_1.XLSX-Stable_2-Unnamed_64
Caption: Click here for additional data file

Genes (7): CHRNB1, DNM2, GABRB2, IL15RA, ILK, OCA2, TIMM8B
Column: Table_1.XLSX-Stable_2-Unnamed_65
Caption: Click here for additional data file

Genes (7): ATP8B1, CNTN2, HPS6, HRH1, IL33R, PDZD7, SLC1A2
Column: Table_1.XLSX-Stable_2-Unnamed_66
Caption: Click here for additional data file

Genes (7): CACNA1A, CHRM1, FGA, HES5, IL27RA, OTOS, RPL38
Column: Table_1.XLSX-Stable_2-Unnamed_67
Caption: Click here for additional data file

Genes (7): CNTN5, DRD1, DRD3, EYA4, IL11RA, JAG2, PPP2R2A
Column: Table_1.XLSX-Stable_2-Unnamed_68
Caption: Click here for additional data file

Genes (7): ABL1, FBXO11, IFNGR2, LRTOMT, OTOF, TNFRSF1B, TSHR
Column: Table_1.XLSX-Stable_2-Unnamed_69
Caption: Click here for additional data file

Genes (7): GRM7, IL6R, NHERF1, PEA15, PJVK, RAB5A, SEZ6
Column: Table_1.XLSX-Stable_2-Unnamed_70
Caption: Click here for additional data file

Genes (7): ABAT, CHRM4, DPYSL2, IL12B, LOXHD1, POU4F3, TIMM8B
Column: Table_1.XLSX-Stable_2-Unnamed_71
Caption: Click here for additional data file

Genes (7): ANK1, ATP8B1, COCH, IL22RA1, PCDH15, PRKN, SNCA
Column: Table_1.XLSX-Stable_2-Unnamed_72
Caption: Click here for additional data file

Genes (7): CRYM, CSF2RB, GDNF, HTR2B, KCNK2, KIT, RPL38
Column: Table_1.XLSX-Stable_2-Unnamed_73
Caption: Click here for additional data file

Genes (7): COL2A1, CRH, EYA4, MPL, NRXN1, SCN1B, SLC4A7
Column: Table_1.XLSX-Stable_2-Unnamed_74
Caption: Click here for additional data file

Genes (6): CHRNB2, CNTN2, FBXO11, GRM7, HCN3, IL2RB
Column: Table_1.XLSX-Stable_2-Unnamed_75
Caption: Click here for additional data file

Genes (6): ADA, GIP, GJB6, GPR75, KCNAB2, PJVK
Column: Table_1.XLSX-Stable_2-Unnamed_76
Caption: Click here for additional data file

Genes (6): CDK5, EFNB3, IL17RD, LOXHD1, NDEL1, SLC52A3
Column: Table_1.XLSX-Stable_2-Unnamed_77
Caption: Click here for additional data file

Genes (6): COCH, GPR39, GRIA1, GRIN1, IL7R, UCN
Column: Table_1.XLSX-Stable_2-Unnamed_78
Caption: Click here for additional data file

Genes (6): CNTFR, CRYM, EGR1, GPX1, TPX2, ZFHX2
Column: Table_1.XLSX-Stable_2-Unnamed_79
Caption: Click here for additional data file

Genes (6): DAG1, DNM1, EBI3, KCNK4, MAFG, TACR3
Column: Table_1.XLSX-Stable_2-Unnamed_80
Caption: Click here for additional data file

Genes (6): COL2A1, DLG4, HTR2A, IL6ST, PPT1, TJP1
Column: Table_1.XLSX-Stable_2-Unnamed_81
Caption: Click here for additional data file

Genes (6): CHRNB2, IL1R2, PRSS12, RELA, SLC26A5, UCHL1
Column: Table_1.XLSX-Stable_2-Unnamed_82
Caption: Click here for additional data file

Genes (6): APC, CHRNA4, DIAPH1, GJB6, HOMER1, IL31RA
Column: Table_1.XLSX-Stable_2-Unnamed_83
Caption: Click here for additional data file

Genes (6): ADRA1B, CCK, CCR10, LRIG1, SLC52A3, TAC1
Column: Table_1.XLSX-Stable_2-Unnamed_84
Caption: Click here for additional data file

Genes (5): KCNMA1, NTS, PPARA, SNCA, UCN
Column: Table_1.XLSX-Stable_2-Unnamed_85
Caption: Click here for additional data file

Genes (5): CHRNB2, GABRB3, GPX1, NRXN1, SLC34A1
Column: Table_1.XLSX-Stable_2-Unnamed_86
Caption: Click here for additional data file

Genes (5): DCDC2, DNM1, PRKCG, PVALB, SPTBN2
Column: Table_1.XLSX-Stable_2-Unnamed_87
Caption: Click here for additional data file

Genes (5): ATP1A2, DLG1, KCNE1, OPRK1, TJP1
Column: Table_1.XLSX-Stable_2-Unnamed_88
Caption: Click here for additional data file

Genes (5): DLG2, DRD2, IFNG, KLHL1, SOD1
Column: Table_1.XLSX-Stable_2-Unnamed_89
Caption: Click here for additional data file

Genes (5): AMZ2, CAMK2D, CASP3, CCZ1, HJURP
Column: Table_1.XLSX-Stable_3-Unnamed_1
Caption: Click here for additional data file

Genes (5): DCAF10, FZR1, GABARAPL2, HADHB, NFKBIA
Column: Table_1.XLSX-Stable_3-Unnamed_2
Caption: Click here for additional data file

Genes (5): KCTD3, LRRC46, MARCKSL1, PITX2, SCRN2
Column: Table_1.XLSX-Stable_3-Unnamed_3
Caption: Click here for additional data file

Genes (5): LCMT1, MON1A, NECAP1, PPP4C, TANGO2
Column: Table_1.XLSX-Stable_3-Unnamed_4
Caption: Click here for additional data file

Genes (5): MRPL10, OSBPL3, PACS2, PPP4R2, TERF2IP
Column: Table_1.XLSX-Stable_3-Unnamed_5
Caption: Click here for additional data file

Genes (5): OSBPL6, OSBPL7, POLE, UQCC1, XYLB
Column: Table_1.XLSX-Stable_3-Unnamed_6
Caption: Click here for additional data file

Paper: PMC10602697
